Source: Rummagene, which extracts columns of genes from supplementary tables. Genes are given as human symbols even where the study used another organism, and not in the table's order.

Genes (229): ABCA1 ACKR1 ACKR2 ACKR4 ACVR1 ACVR1B ACVR2A ADCY7 ADCY9 ADGRE2 ADGRE5 ADORA1 ADRA2A ADRA2B ADRB2 AGR2 ALCAM ALOX5 AMFR APLP2 ASGR1 ASGR2 AXL BMPR1A BMPR2 C5AR1 CALCR CALCRL CANX CAV1 CCR1 CCR2 CCR5 CCR6 CCR7 CCRL2 CD109 CD151 CD180 CD1A CD1B CD2 CD200R1 CD209 CD247 CD36 CD38 CD3G CD4 CD40 CD44 CD47 CD53 CD63 CD69 CD72 CD74 CD79A CD80 CD81 CD93 CLEC2D CMKLR1 CNTNAP1 CR1 CSF1R CSF2RA CSF2RB CSF3R CXCR2 CXCR3 CXCR4 DDR2 DPP4 DSG2 DYSF EDA2R EDNRB ENG EPHA4 EPHB2 EPHB6 ERAP1 ERBB2 ERBB3 EZR F3 FAS FGFR1 FLT3 FPR1 FPR2 FPR3 FZD5 GFRA1 GFRA2 GPR162 GPR84 GRIN2C GRIN2D HAVCR2 HFE HLA-F HMMR IFNGR1 IFNGR2 IGF1R IGF2R IL10RB IL12RB1 IL13RA1 IL17RA IL17RC IL1R2 IL20RB IL2RA IL2RG IL36R IL3RA IL4R IL6ST INSR ITGA11 ITGA4 ITGA5 ITGA6 ITGA7 ITGA9 ITGAL ITGAM ITGAV ITGAX ITGB1 ITGB2 ITGB5 ITGB7 JMJD6 KCNJ15 KCNN4 KCNQ1 KLRC1 KLRF1 KLRK1 LDLR LILRA4 LILRB1 LILRB2 LPAR3 LRP1 LTBR MC1R MERTK MSN MYLK NCSTN NGFR NOTCH1 NOTCH2 NOTCH4 NRP1 NRP2 OPRM1 P2RY12 PDE1B PDGFRA PDGFRB PGAP6 PGRMC1 PILRA PLAUR PLD2 PLXNB2 PLXND1 PTGIR PTPRA PTPRC PTPRS RAMP1 RIPK1 ROBO4 RPSA RXRA S1PR1 S1PR3 S1PR4 SCARB1 SCARF1 SDC2 SDC3 SDC4 SELL SIGLEC10 SIRPA SIRPG SMAD3 SORL1 SORT1 SPN TFRC TGFBR1 TGFBR2 TGFBR3 THBD TLR1 TLR2 TLR4 TLR6 TLR7 TMEM222 TNFRSF10A TNFRSF10B TNFRSF10C TNFRSF10D TNFRSF11B TNFRSF12A TNFRSF13C TNFRSF14 TNFRSF19 TNFRSF1A TNFRSF1B TNFRSF21 TNFRSF25 TNFRSF8 TNFRSF9 TRADD TRAF2 TRAF3 UNC5B VIPR1
Column: Table_2.XLSX-CD4_Tcell-Myeloid-Unnamed_1
Caption: full ranking lists of TNBC analysis using LR hunting and SingleCellSignalR were listed in **Supplementary Tables 2**  Click here for additional data file

Genes (380): A2M ACTR2 ADA ADAM10 ADAM12 ADAM15 ADAM17 ADAM23 ADAM28 ADAM9 ADM ADM2 AFDN AGRN ALOX5AP AMH ANGPT1 ANGPTL4 ANOS1 ANXA1 APOA1 APOD APOE APP AREG ARF1 ARPC5 ASIP AZGP1 B2M BGN BMP8B BSG BST2 BTLA C1QA C1QB C3 C4A C5 CALCB CALM1 CALM2 CALM3 CALR CCL19 CCL2 CCL20 CCL22 CCL23 CCL28 CCL3 CCL4 CCL5 CCN1 CCN2 CD14 CD177 CD200 CD22 CD24 CD274 CD34 CD36 CD40LG CD47 CD48 CD52 CD55 CD58 CD59 CD6 CD70 CD80 CD86 CD99 CDH1 CEACAM1 CFH CGN CHAD CKLF CLCF1 CNTN2 COL14A1 COL16A1 COL18A1 COL1A1 COL1A2 COL3A1 COL4A1 COL4A2 COL4A5 COL5A1 COL5A2 COL5A3 COL6A1 COL6A2 COL6A3 COL9A2 COL9A3 COMP CSF1 CTHRC1 CUBN CX3CL1 CXCL1 CXCL10 CXCL11 CXCL12 CXCL13 CXCL16 CXCL2 CXCL3 CXCL8 CXCL9 DCN DEFB1 DKK1 DLK1 DLK2 DLL1 DLL3 DSC1 DSC2 DUSP18 EBI3 ECM1 EDA EDN1 EDN3 EFEMP1 EFEMP2 EFNA1 EFNA3 EFNA4 EFNB1 F12 F8 FABP5 FADD FARP2 FASLG FBLN1 FBLN2 FCER2 FGF10 FGF11 FGF18 FGF7 FGF9 FIRRM FLT3LG FN1 FYN GAS6 GDF10 GDF11 GNAI2 GNAS GPC3 GPI GSTP1 GZMB HBEGF HEBP1 HLA-A HLA-B HLA-C HLA-E HLA-F HLA-G HMGB1 HP HRAS HSP90AA1 HSP90B1 HSPA1A HSPA8 HSPG2 ICAM1 ICAM2 ICAM3 ICAM4 ICOSLG IFNG IFNL1 IGF1 IGF2 IGFBP4 IGFL2 IL10 IL12A IL15 IL16 IL17A IL18 IL1B IL1RN IL2 IL21 IL23A IL24 IL26 IL34 IL6 IL7 INHBA INHBB INSL3 IRAK4 ITGB2 ITGB3BP JAG1 JAM3 KLRB1 LAMA2 LAMA4 LAMA5 LAMB1 LAMB2 LAMC1 LAMC3 LGALS1 LGALS3BP LGALS8 LGALS9 LILRB4 LIN7C LIPC LPL LRPAP1 LTA LTB LTBP1 LTBP3 LTF LUM LY6G5C LY86 LYPD3 LYZ MADCAM1 MAPK1 MDK MELTF MFAP2 MFGE8 MFNG MICA MICB MMP12 MMP2 MMP7 MST1 MTMR4 NAMPT NID1 NLGN2 NLGN3 NPW NRG2 NTF3 NTN1 NTNG2 NUCB2 OSM OXT P4HB PAPLN PDAP1 PDGFA PDGFB PDGFD PECAM1 PENK PGF PIGF PIP PKM PLAT PLG PLTP PNOC PODXL PODXL2 POMC PRSS23 PSAP PSEN1 PSPN PTDSS1 PTHLH PTMA PTN QDPR RARRES2 RGMA RGMB RIMS2 RLN1 RLN2 RPS19 RPS27A RSPO1 RSPO3 RTN4 S100A1 S100A8 S100A9 SAA1 SCGB3A1 SELPLG SEMA3B SEMA3E SEMA3F SEMA3G SEMA4A SEMA4B SEMA4C SEMA4D SEMA4F SEMA6A SEMA6D SERPINA1 SERPINE1 SERPINE2 SERPING1 SFRP1 SLPI SPINT1 SPON2 SPP1 SPTAN1 ST6GAL1 SYK TCN2 TCTN1 TFPI TG TGFA TGFB1 TGS1 THBS1 TIMP1 TIMP2 TIMP3 TLN1 TNC TNF TNFSF10 TNFSF11 TNFSF12 TNFSF13 TNFSF13B TNFSF14 TNFSF15 TNFSF4 TNFSF8 TNFSF9 TP53 TYROBP UBA52 UBB UBC UCN VASP VCAM1 VCAN VCL VEGFA VEGFB VIM WNT1 WNT7A XCL1 XCL2 YARS1 ZG16B ZP3
Column: Table_2.XLSX-CD4_Tcell-Myeloid-Unnamed_6
Caption: full ranking lists of TNBC analysis using LR hunting and SingleCellSignalR were listed in **Supplementary Tables 2**  Click here for additional data file

Genes (391): ABCA1 ACKR1 ACKR2 ACKR4 ACVR1 ACVR1B ACVR2A ACVR2B ACVRL1 ADAM17 ADCY7 ADCY9 ADGRE2 ADGRE5 ADGRL4 ADORA1 ADORA2B ADRA2A ADRA2B ADRB2 ADRB3 AGR2 AGTR1 ALCAM ALK ALOX5 AMFR APLP2 AQP1 ASGR1 ASGR2 ATRN AXL BAMBI BCAM BMPR1A BMPR2 C3AR1 C5AR1 C5AR2 CACHD1 CALCRL CANX CATSPER1 CAV1 CCR1 CCR10 CCR2 CCR3 CCR4 CCR5 CCR6 CCR7 CCR8 CCRL2 CD109 CD151 CD180 CD19 CD1A CD1B CD2 CD200R1 CD209 CD22 CD244 CD247 CD27 CD28 CD36 CD38 CD3D CD3G CD4 CD40 CD44 CD46 CD47 CD48 CD53 CD63 CD69 CD72 CD74 CD79A CD80 CD81 CD82 CD9 CD93 CDH6 CELSR1 CHRM3 CLEC2D CMKLR1 CNTFR CNTN1 CR1 CR2 CRHR1 CSF1R CTLA4 CX3CR1 CXCR1 CXCR2 CXCR3 CXCR4 CXCR5 CXCR6 DCBLD2 DDR1 DPP4 DSG2 DYSF EDA2R EDAR EDNRA EDNRB EFNA3 EGFR ENG EPHA1 EPHA2 EPHA4 EPHB1 EPHB2 EPHB3 EPHB4 EPHB6 ERAP1 ERBB2 ERBB3 ERBB4 ESAM EZR F11R F2R F3 FAS FCGR2A FGFR1 FGFR2 FLT1 FLT3 FLT4 FPR1 FPR2 FPR3 FZD1 FZD2 FZD3 FZD5 FZD7 FZD9 GFRA2 GJB2 GPC1 GPC2 GPC4 GPR162 GPR75 GPR84 GRIN2D GYPE HAVCR2 HFE HLA-F HMMR HTR2A HTR6 ICOS IFITM1 IFNGR1 IFNGR2 IFNLR1 IGF1R IGF2R IGFLR1 IL10RA IL10RB IL12RB1 IL15RA IL17RA IL17RC IL18BP IL18R1 IL18RAP IL1R1 IL1R2 IL1RAP IL20RA IL21R IL23R IL27RA IL2RA IL2RB IL2RG IL36R IL6R IL6ST IL7R INSR ITGA1 ITGA2 ITGA2B ITGA3 ITGA4 ITGA5 ITGA6 ITGA9 ITGAD ITGAE ITGAL ITGAM ITGAV ITGAX ITGB1 ITGB2 ITGB3 ITGB4 ITGB5 ITGB6 ITGB7 ITGB8 JMJD6 KCNA3 KCNJ10 KCNJ15 KCNN4 KCNQ1 KCNQ3 KCNQ5 KDR KIR3DL2 KLRC1 KLRD1 KLRG1 KLRK1 KREMEN1 LAIR1 LDLR LEPR LGR6 LIFR LILRA4 LILRB1 LILRB2 LPAR3 LRP1 LRP11 LRP2 LRP5 LRP6 LRP8 LRRC4 LTBR LY96 MARCO MC1R MERTK MET MGRN1 MSN MST1R MYLK NCSTN NECTIN2 NEO1 NGFR NOTCH1 NOTCH2 NOTCH3 NOTCH4 NPTN NRP1 NRP2 NRXN2 NT5E NTRK2 OCLN OGFR OPRL1 OXTR P2RY12 PDCD1 PDE1B PDGFRA PDGFRB PECAM1 PGAP6 PGRMC1 PILRA PLAUR PLD2 PLGRKT PLPP6 PLSCR4 PLXNA1 PLXNA2 PLXNA3 PLXNA4 PLXNB1 PLXNB2 PLXND1 PRLR PTGDR PTGIR PTPRA PTPRC PTPRF PTPRM PTPRS RAMP1 RAMP2 RAMP3 RIPK1 RPSA RTN4R RXFP1 RXRA RYK S1PR1 S1PR3 S1PR4 SCARB1 SCARF1 SDC1 SDC2 SDC3 SDC4 SELE SELL SELP SIGLEC10 SIRPA SIRPG SLC16A4 SLC45A3 SLC5A11 SMAD3 SORL1 SORT1 SPN ST14 TFRC TGFBR1 TGFBR2 TGFBR3 THBD THY1 TIE1 TLR1 TLR2 TLR4 TLR5 TLR6 TLR7 TMEM222 TMEM67 TNFRSF10A TNFRSF10B TNFRSF10C TNFRSF10D TNFRSF11A TNFRSF11B TNFRSF12A TNFRSF13B TNFRSF13C TNFRSF14 TNFRSF1A TNFRSF1B TNFRSF21 TNFRSF25 TNFRSF4 TNFRSF8 TNFRSF9 TRADD TRAF2 TRAF3 TREM1 TREM2 TSHR TSPAN1 TYRO3 TYROBP UNC5B VANGL1 VIPR1 VTCN1 XCR1 ZNRF3
Column: Table_2.XLSX-CD4_Tcell-Myeloid-Unnamed_7
Caption: full ranking lists of TNBC analysis using LR hunting and SingleCellSignalR were listed in **Supplementary Tables 2**  Click here for additional data file

Genes (229): A2M ACTR2 ADAM10 ADAM12 ADAM15 ADAM17 ADAM9 AGRN ALOX5AP ANXA1 APOA1 APOD APOE APP AREG ARF1 ARPC5 AZGP1 B2M BGN BMP4 BMP8B BST2 BTLA C1QA C1QB CALCB CALM1 CALM2 CALM3 CALR CAMP CCL19 CCL2 CCL20 CCL28 CCL3 CCL4 CCL5 CCN1 CCN2 CD200 CD274 CD40LG CD47 CD48 CD52 CD55 CD58 CD59 CD6 CD70 CD99 CDH1 CEACAM1 CFH CLCF1 COL16A1 COL18A1 COL1A1 COL3A1 COL4A1 COL5A3 COL6A1 COL6A2 COL6A3 COL9A2 CSF1 CSF2 CTHRC1 CXCL10 CXCL13 CXCL16 CXCL2 CXCL3 CXCL8 DCN DLK1 DUSP18 EBI3 EDN1 EFNA1 EFNA3 EFNB1 F12 FABP5 FADD FARP2 FASLG FGF11 FGG FLT3LG FN1 FYN GNAI2 GNAS GPI GSTP1 GZMB HBEGF HEBP1 HLA-A HLA-B HLA-C HLA-E HLA-F HLA-G HMGB1 HPX HRAS HSP90AA1 HSP90B1 HSPA1A HSPA8 ICAM1 ICAM2 ICAM3 IFNG IGF2 IGFL2 IL15 IL16 IL18 IL1B IL21 IL23A IL26 IL7 INHBA INHBB INSL3 IRAK4 ITGB2 ITGB3BP KLRB1 L1CAM LAMA5 LAMB3 LGALS1 LGALS3BP LGALS9 LIF LIN7C LRPAP1 LTA LTB LTBP1 LTF LUM LY6G5C LYPD3 LYZ MDK MFAP2 MFGE8 MFNG MMP1 MMP9 NAMPT NPB NPNT NPW NUCB2 OSM PDCD1LG2 PDGFB PECAM1 PIGF PIP PKM PLAT PLAU PLTP PODXL2 POMC PSAP PSEN1 PTDSS1 QDPR RARRES2 RGMA RGMB RPS19 RPS27A RSPO3 RTN4 S100A8 S100A9 SELPLG SEMA4D SEMA7A SERPINA1 SERPING1 SFRP1 SLPI SPINT1 SPON2 SPP1 SPTAN1 ST6GAL1 SYK TGFB1 TGFB3 TGS1 THBS1 TIMP1 TIMP2 TLN1 TNF TNFSF10 TNFSF12 TNFSF13 TNFSF13B TNFSF14 TNFSF4 TNFSF9 TP53 TYROBP UBA52 UBB UBC VASP VCAM1 VEGFA VEGFB VIM WNT7A XCL1 ZG16B
Column: Table_2.XLSX-CD4_Tcell-Myeloid-Unnamed_12
Caption: full ranking lists of TNBC analysis using LR hunting and SingleCellSignalR were listed in **Supplementary Tables 2**  Click here for additional data file

Genes (268): ABCA1 ACKR2 ACVR1 ACVR1B ACVR2B ACVRL1 ADCY7 ADCY9 ADGRE2 ADGRE5 ADORA1 ADRA2A ADRA2B ADRB2 AGR2 ALCAM ALOX5 AMFR APLP2 ASGR1 AXL BAMBI BCAM BMPR1A BMPR2 C5AR1 CALCRL CANX CAV1 CCR1 CCR10 CCR2 CCR5 CCR7 CCRL2 CD109 CD151 CD1A CD1B CD2 CD200R1 CD209 CD22 CD244 CD247 CD27 CD36 CD38 CD3D CD3G CD4 CD40 CD44 CD47 CD48 CD63 CD69 CD72 CD74 CD79A CD80 CD82 CD9 CD93 CELSR1 CLEC2D CMKLR1 CR1 CSF1R CSF2RA CSF2RB CSF3R CXCR2 CXCR3 CXCR4 DDR1 DDR2 DYSF EDNRA EDNRB EFNA3 EGFR ENG EPHA2 EPHB1 EPHB2 EPHB3 EPHB6 ERAP1 ERBB2 ESAM EZR F2R FAS FCGR2A FGFR4 FLT1 FLT3 FPR1 FPR2 FPR3 FZD2 FZD5 GJB2 GP1BA GPC1 GPR84 GRIN2D HAVCR2 HFE HLA-F HMMR IFNGR1 IFNGR2 IGF1R IGF2R IGFLR1 IL10RB IL12RB1 IL15RA IL17RC IL18BP IL1RAP IL21R IL27RA IL2RA IL2RB IL2RG IL3RA IL6ST IL7R INSR ITGA1 ITGA2B ITGA4 ITGA5 ITGA6 ITGA7 ITGA9 ITGAD ITGAE ITGAL ITGAM ITGAV ITGAX ITGB1 ITGB2 ITGB3 ITGB4 ITGB5 ITGB6 ITGB7 ITGB8 JMJD6 KCNA3 KCNJ10 KCNJ15 KCNN4 KCNQ1 KCNQ3 KEL KLRC1 KLRD1 KLRG1 LDLR LEPR LILRA4 LILRB1 LILRB2 LRP1 LRP11 LRP5 LRP8 LTBR LY96 MET MRC2 MSN MYLK NCSTN NOTCH1 NOTCH2 NOTCH3 NOTCH4 NPTN NRP1 NRP2 NTRK1 P2RX7 P2RY12 PDCD1 PDCD2 PDE1B PGAP6 PGRMC1 PILRA PLAUR PLD2 PLPP6 PLXNA1 PLXNA3 PLXNB2 PLXNC1 PTGIR PTH2R PTPRA PTPRC PTPRF PTPRM RAMP1 RAMP3 RIPK1 RPSA RTN4R RXRA S1PR1 S1PR3 S1PR4 SCARB1 SCARF1 SDC1 SDC2 SDC3 SDC4 SELL SIGLEC10 SIRPA SIRPG SLC16A4 SMAD3 SORL1 SORT1 SPN ST14 TFRC TGFBR1 TGFBR2 TGFBR3 THBD THY1 TLR1 TLR2 TLR4 TLR5 TLR6 TLR7 TNFRSF10A TNFRSF10B TNFRSF10C TNFRSF10D TNFRSF12A TNFRSF13B TNFRSF14 TNFRSF17 TNFRSF1A TNFRSF1B TNFRSF21 TNFRSF4 TNFRSF8 TNFRSF9 TRADD TRAF2 TRAF3 TREM1 TSPAN1 UNC5B VANGL1 XCR1
Column: Table_2.XLSX-CD4_Tcell-Myeloid-Unnamed_13
Caption: full ranking lists of TNBC analysis using LR hunting and SingleCellSignalR were listed in **Supplementary Tables 2**  Click here for additional data file

Genes (258): A2M ACTR2 ADA ADAM10 ADAM15 ADAM17 ADAM9 AFDN ALOX5AP ANXA1 APOE APP AREG ARF1 ARPC5 B2M BGN BST1 BST2 BTLA C1QA C1QB CALCB CALM1 CALM2 CALM3 CALR CCL18 CCL2 CCL20 CCL23 CCL25 CCL28 CCL3 CCL4 CCL5 CCL8 CCN2 CD14 CD200 CD274 CD34 CD40LG CD47 CD48 CD52 CD55 CD58 CD59 CD6 CD70 CD99 CEACAM1 CLCF1 CLEC2B COL16A1 COL18A1 COL1A1 COL1A2 COL4A2 COL6A1 COL6A2 COL6A3 COL9A2 CORT CSF1 CSF2 CTF1 CTHRC1 CXCL1 CXCL10 CXCL12 CXCL13 CXCL16 CXCL2 CXCL3 CXCL9 DCN DKK1 DLK2 DSC1 DUSP18 EBI3 EFEMP2 EFNA1 EFNA4 EFNA5 F12 F13A1 F8 FABP5 FADD FARP2 FASLG FGF11 FGF5 FLT3LG FN1 FYN GAS6 GDF11 GNAI2 GNAS GPI GSTP1 GZMB HBEGF HEBP1 HLA-A HLA-B HLA-C HLA-E HLA-F HLA-G HMGB1 HPX HRAS HSP90AA1 HSP90B1 HSPA1A HSPA8 ICAM1 ICAM2 ICAM3 ICAM4 IFNG IFNL1 IGFBP4 IL10 IL13 IL15 IL16 IL1B IL1RN IL2 IL21 IL23A IL4 IL7 IRAK4 ITGB2 ITGB3BP JAG1 JAM3 KLRB1 L1CAM LAMA5 LAMB1 LAMB3 LGALS1 LGALS3BP LGALS8 LGALS9 LIN7C LPL LRPAP1 LTA LTB LTBP3 LY6G5C LYZ MADCAM1 MDK MELTF MFAP2 MFGE8 MFNG MICB MMP2 MMP9 MTMR4 NAMPT NID1 NPPC NTN1 NTNG2 NUCB2 OSM P4HB PDAP1 PDGFA PDGFB PECAM1 PGF PIGF PKM PLAT PLAU PLTP PODXL2 POMC PRSS23 PSAP PSEN1 PTDSS1 PTGS2 PTMA PVR QDPR RIMS2 RLN1 RLN2 RNASE2 RPS19 RPS27A RTN4 S100A1 S100A8 S100A9 SELPLG SEMA4A SEMA4B SEMA4C SEMA4D SEMA4F SEMA7A SERPINA1 SERPINE1 SERPINE2 SLIT1 SPINT1 SPON2 SPP1 SPTAN1 ST6GAL1 TCTN1 TGFA TGFB1 TGS1 THBS1 TIMP1 TIMP2 TIMP3 TLN1 TNF TNFSF10 TNFSF12 TNFSF14 TNFSF4 TNFSF8 TNFSF9 TP53 TYROBP UBA52 UBB UBC ULBP2 VASP VCAM1 VCL VEGFA VEGFB VIM WNT1 XCL1 XCL2 YARS1 ZG16B
Column: Table_2.XLSX-CD4_Tcell-Myeloid-Unnamed_18
Caption: full ranking lists of TNBC analysis using LR hunting and SingleCellSignalR were listed in **Supplementary Tables 2**  Click here for additional data file

Genes (366): ABCA1 ACKR1 ACKR2 ACKR3 ACKR4 ACVR1 ACVR1B ACVR2A ACVR2B ACVRL1 ADAM17 ADCY1 ADCY7 ADCY9 ADGRE2 ADGRE5 ADORA2B ADRA2B ADRB2 ADRB3 AGTR1 ALCAM ALK ALOX5 AMFR APLP2 AQP1 AQP6 ASGR1 ASGR2 AVPR2 AXL BCAM BMPR1A BMPR2 C5AR1 CALCR CALCRL CANX CATSPER1 CAV1 CCR1 CCR10 CCR2 CCR3 CCR4 CCR5 CCR6 CCR8 CD109 CD151 CD1A CD1B CD2 CD200R1 CD209 CD22 CD226 CD244 CD247 CD27 CD36 CD38 CD3D CD3G CD4 CD40 CD44 CD46 CD47 CD53 CD63 CD69 CD72 CD74 CD79A CD80 CD82 CD9 CD93 CD96 CELSR1 CHRM3 CLEC2D CNTNAP1 CR1 CRHR1 CRLF1 CSF1R CSF2RA CSF2RB CSF3R CSPG4 CXCR1 CXCR2 CXCR3 CXCR4 CXCR6 DCBLD2 DDR1 DDR2 DPP4 DSG2 DYSF EDNRA EDNRB EFNA3 EGFR ENG EPHA1 EPHA2 EPHA5 EPHB1 EPHB2 EPHB3 EPHB6 ERAP1 ERBB2 ERBB3 ERG28 ESAM EZR F11R F2R FAS FGFR1 FGFR2 FLT1 FLT3 FPR1 FPR2 FPR3 FZD1 FZD3 FZD5 FZD6 FZD7 FZD8 FZD9 GJB2 GP6 GPC1 GPC2 GPC4 GPR162 GPR37L1 GPR75 GPR84 GRIN2C GRIN2D HAVCR2 HFE HLA-F HMMR IFNGR1 IFNGR2 IFNLR1 IGF1R IGF2R IL10RA IL10RB IL12RB1 IL12RB2 IL13RA1 IL13RA2 IL15RA IL17RC IL1R1 IL1R2 IL1RAP IL21R IL23R IL27RA IL2RA IL2RB IL2RG IL36R IL3RA IL4R IL6ST IL7R INSR ITGA1 ITGA11 ITGA2 ITGA2B ITGA3 ITGA4 ITGA5 ITGA6 ITGA7 ITGA9 ITGAD ITGAL ITGAM ITGAV ITGAX ITGB1 ITGB2 ITGB3 ITGB4 ITGB5 ITGB6 ITGB7 ITGB8 JMJD6 KCNA3 KCND1 KCNJ10 KCNJ15 KCNN4 KCNQ1 KCNQ3 KCNQ5 KDR KIR2DL4 KIR3DL2 KLRC1 KLRC2 KLRD1 KLRF1 KLRK1 KREMEN1 KREMEN2 LDLR LIFR LILRA4 LILRB1 LILRB2 LRP1 LRP5 LRP6 LRP8 LRRC4 LTBR LY96 MAG MC1R MERTK MET MIP MRC2 MSN MTTP MYLK NCSTN NECTIN2 NGFR NOTCH1 NOTCH2 NOTCH3 NOTCH4 NPR2 NRP1 NRP2 NRXN2 NT5E OPRD1 OSMR P2RY12 PDCD1 PDE1A PDE1B PDE1C PDGFRA PDGFRB PGAP6 PGRMC1 PILRA PLAUR PLD2 PLPP6 PLSCR4 PLXNA1 PLXNA2 PLXNA3 PLXNB1 PLXNB2 PLXNC1 PLXND1 PRLR PTGDR PTGIR PTH2R PTPRA PTPRC PTPRU RAMP1 RAMP2 RAMP3 RET RIPK1 ROBO1 ROBO4 RPSA RTN4R RTN4RL1 RXFP1 RXRA RYK S1PR1 S1PR3 S1PR4 SCARB1 SCARF1 SCTR SDC1 SDC2 SDC3 SDC4 SELL SELP SIGLEC10 SIRPA SIRPG SLC16A4 SLC45A3 SMAD3 SORL1 SORT1 SPN SSTR2 ST14 TBXA2R TFRC TGFBR1 TGFBR2 TGFBR3 THBD THY1 TIGIT TLR1 TLR2 TLR4 TLR5 TLR6 TLR7 TLR9 TMEM222 TMEM67 TNFRSF10A TNFRSF10B TNFRSF10C TNFRSF10D TNFRSF12A TNFRSF14 TNFRSF19 TNFRSF1A TNFRSF1B TNFRSF21 TNFRSF25 TNFRSF4 TNFRSF8 TNFRSF9 TRADD TRAF2 TRAF3 TREM1 TRPC5 TYRO3 UNC5B UNC5C VANGL1 VIPR1 VLDLR XCR1
Column: Table_2.XLSX-CD4_Tcell-Myeloid-Unnamed_19
Caption: full ranking lists of TNBC analysis using LR hunting and SingleCellSignalR were listed in **Supplementary Tables 2**  Click here for additional data file

Genes (211): A2M ACTR2 ADA ADAM10 ADAM15 ADAM17 ADAM28 ADAM9 ALOX5AP ANXA1 APOD APOE APP AREG ARF1 ARPC5 AZGP1 B2M BST2 BTLA C1QB C3 C5 C6orf15 CALM1 CALM2 CALM3 CALR CCL2 CCL20 CCL21 CCL28 CCL3 CCL4 CCL5 CCN2 CD14 CD36 CD40LG CD48 CD52 CD55 CD58 CD59 CD6 CD99 CEACAM1 CFH CKLF CLCF1 CLEC2B COL11A1 COL1A1 COL1A2 COL3A1 COL5A1 COL6A3 COL7A1 COL9A2 COL9A3 CTHRC1 CXCL1 CXCL13 CXCL16 CXCL2 CXCL8 DSC1 DUSP18 EDN1 EFEMP1 EFEMP2 EFNA3 EFNA4 EFNA5 F12 FABP5 FADD FGF2 FGF7 FGF9 FLT3LG FN1 FYN GDF11 GNAI2 GNAS GPI GSTP1 GZMB HEBP1 HLA-A HLA-B HLA-C HLA-E HLA-F HMGB1 HSP90AA1 HSP90B1 HSPA1A HSPA8 ICAM1 ICAM2 ICAM3 ICOSLG IFNG IGFL2 IL15 IL16 IL18 IL1RN IL2 IL23A IL6 IRAK4 ITGB2 ITGB3BP JAM3 KLRB1 LAMA5 LAMB1 LAMB2 LAMB3 LGALS1 LGALS3BP LGALS8 LGALS9 LIF LILRB4 LIN7C LRPAP1 LTA LTB LTBP3 LUM LY6G5C LYZ MADCAM1 MDK MFGE8 MFNG MMP12 MMP2 MMP7 MMP9 MTMR4 NAMPT NUCB2 OSM P4HB PDAP1 PDGFA PECAM1 PI3 PIGF PKM PLAT PODXL PRSS23 PSAP PSEN1 PTDSS1 QDPR RARRES2 RPS19 RPS27A RTN4 S100A1 S100A8 S100A9 SAA1 SELPLG SEMA3C SEMA3G SEMA4D SERPINA1 SERPINE2 SFRP1 SLPI SPINT1 SPON2 SPP1 SPTAN1 ST6GAL1 TGFB1 TGS1 THBS1 THBS2 TIMP1 TIMP3 TLN1 TNF TNFSF10 TNFSF12 TNFSF13B TNFSF14 TNFSF8 TP53 TYROBP UBA52 UBB UBC VASP VCAN VCL VEGFA VIM VWF WNT2 XCL1 XCL2 ZG16B
Column: Table_2.XLSX-CD4_Tcell-Myeloid-Unnamed_24
Caption: full ranking lists of TNBC analysis using LR hunting and SingleCellSignalR were listed in **Supplementary Tables 2**  Click here for additional data file

Genes (281): ABCA1 ACKR1 ACKR4 ACVR1 ACVR1B ACVR2A ACVR2B ACVRL1 ADAM17 ADCY7 ADCY9 ADGRE2 ADGRE5 ADORA1 ADRA2A ADRA2B ADRB2 ALCAM ALOX5 AMFR APLP2 ASGR1 AXL BCAM BMPR1A BMPR1B BMPR2 C3AR1 C5AR1 C5AR2 CANX CATSPER1 CAV1 CCR1 CCR10 CCR2 CCR4 CCR5 CCR6 CCR7 CCRL2 CD109 CD151 CD19 CD1A CD1B CD2 CD209 CD22 CD244 CD36 CD38 CD3D CD3G CD4 CD40 CD44 CD46 CD47 CD48 CD53 CD63 CD69 CD72 CD74 CD79A CD81 CD93 CELSR1 CHRM3 CLEC2D CMKLR1 CNR1 CR1 CXCR2 CXCR3 CXCR4 CXCR5 CXCR6 DDR1 DDR2 DPP4 DSG2 DYSF EDNRA EDNRB EFNA3 EGFR ENG EPHA2 EPHB1 EPHB2 EPHB6 ERAP1 ERBB2 ERBB3 F2R FAS FGFR1 FGFRL1 FLT1 FLT3 FPR1 FPR2 FPR3 FZD1 FZD2 FZD3 FZD5 FZD6 GJB2 GLP2R GP6 GPC1 GPC2 GPC4 GPR162 GPR37 GRIN2D HAVCR2 HFE HLA-F HMMR ICOS IFITM1 IFNGR1 IFNGR2 IGF1R IGF2R IGFLR1 IL12RB1 IL15RA IL17RC IL18BP IL18R1 IL18RAP IL1R1 IL1R2 IL2RA IL2RG IL36R IL6R IL6ST INSR ITGA1 ITGA11 ITGA2 ITGA3 ITGA4 ITGA5 ITGA6 ITGA7 ITGA9 ITGAD ITGAL ITGAM ITGAV ITGAX ITGB1 ITGB2 ITGB3 ITGB4 ITGB5 ITGB6 ITGB7 ITGB8 JMJD6 KCND1 KCNJ10 KCNJ15 KCNN4 KCNQ1 KCNQ3 KLRC1 KLRD1 KLRF1 LAIR1 LDLR LEPR LIFR LILRA4 LILRB1 LILRB2 LPAR3 LRP1 LRP5 LRP6 LRP8 LTBR MET MIP MYLK NCSTN NOTCH1 NOTCH2 NOTCH3 NOTCH4 NRP1 NRP2 NT5E OPRD1 OSMR PDE1B PDGFRA PDGFRB PGAP6 PGRMC1 PILRA PLAUR PLD2 PLPP6 PLSCR4 PLXNB2 PLXND1 PTGIR PTPRA PTPRC PTPRU PTPRZ1 RIPK1 RPSA RTN4R RTN4RL1 RXRA S1PR1 S1PR3 S1PR4 SCARB1 SCARF1 SDC1 SDC2 SDC3 SDC4 SELL SIGLEC10 SIRPA SLC16A4 SLC45A3 SMAD3 SORL1 SORT1 SPN ST14 TFRC TGFBR1 TGFBR2 TGFBR3 THBD THY1 TLR1 TLR2 TLR4 TLR5 TLR6 TLR7 TMEM222 TMPRSS6 TNFRSF10A TNFRSF10B TNFRSF10C TNFRSF10D TNFRSF11B TNFRSF12A TNFRSF13B TNFRSF13C TNFRSF14 TNFRSF19 TNFRSF1A TNFRSF1B TNFRSF21 TNFRSF25 TNFRSF8 TRADD TRAF2 TRAF3 TREM1 UNC5B VANGL1 VLDLR VTCN1 XCR1
Column: Table_2.XLSX-CD4_Tcell-Myeloid-Unnamed_25
Caption: full ranking lists of TNBC analysis using LR hunting and SingleCellSignalR were listed in **Supplementary Tables 2**  Click here for additional data file

Genes (174): A2M ACTR2 ADA ADAM12 ADAM15 ADAM17 ADAM28 ADAM9 AFDN AGRN ANGPT1 APOE APP ARF1 ARPC5 B2M BGN BTLA C1QB C3 CALM1 CALM2 CALM3 CALR CCL19 CCL2 CCL20 CCL3 CCL4 CCL5 CCN1 CD14 CD22 CD24 CD274 CD34 CD47 CD48 CD55 CD58 CD59 CD70 CD80 CD86 CFH CKLF COL14A1 COL16A1 COL18A1 COL1A1 COL1A2 COL3A1 COL5A1 COL6A1 COL6A2 COL6A3 COL9A2 CTF1 CXCL10 CXCL11 CXCL12 CXCL16 CXCL9 DLK1 DUSP18 EBI3 EDIL3 EFNB1 F10 F13A1 FADD FARP2 FBLN1 FBN1 FN1 FYN GNAI2 GNAS GSTP1 HBEGF HGF HLA-A HLA-B HLA-C HLA-E HLA-G HSP90B1 HSPA8 ICAM1 ICAM2 ICAM3 ICAM4 ICOSLG IFNL1 IL10 IL15 IL16 IL18 IL1B IL1RN IL23A IL24 IL27 IL6 IL7 INHBA JAG1 LAMA4 LAMB2 LAMB3 LAMC1 LAMC3 LGALS1 LGALS3BP LGALS8 LIF LILRB4 LPL LRPAP1 LTB LUM LYZ MADCAM1 MDK MFNG MMP9 MRC1 MTMR4 NID1 OSM PDGFB PECAM1 PKM PLAT PLAU PROC PSAP PSEN1 PVR RPS27A SELPLG SEMA7A SERPINE1 SERPING1 SPON2 SPP1 SPTAN1 TFPI TGFB1 TGFB2 THBS1 THBS2 TIMP1 TIMP2 TIMP3 TNC TNF TNFSF10 TNFSF12 TNFSF13B TNFSF14 TNFSF15 TNFSF4 TNFSF8 TNFSF9 UBA52 UBB UBC VCAM1 VCAN VEGFA VIM WNT5A ZG16B
Column: Table_2.XLSX-Myeloid-Treg-Myeloid_ligand_-Treg_receptor
Caption: full ranking lists of TNBC analysis using LR hunting and SingleCellSignalR were listed in **Supplementary Tables 2**  Click here for additional data file

Genes (101): ACVR1 ADAM17 ADCY7 ADGRE5 APLP2 ATP1A3 C3AR1 CANX CCR4 CCR6 CCR7 CCR8 CD2 CD247 CD27 CD28 CD38 CD3D CD3G CD4 CD44 CD46 CD47 CD48 CD63 CD69 CD74 CD82 CD96 CELSR1 CTLA4 CXCR3 CXCR4 CXCR6 DPP4 EPHB6 EZR FAS FZD7 HLA-F ICOS IFITM1 IL10RA IL10RB IL12RB1 IL1R1 IL27RA IL2RA IL2RB IL2RG IL6R IL6ST IL7R ITGA2 ITGA3 ITGA4 ITGA5 ITGAL ITGAV ITGB1 ITGB2 KCNQ1 KLRC1 LAIR1 LDLR LRP1 LTBR LY96 MSN NOTCH1 NOTCH2 PDCD1 PLD2 PLXNA1 PTGIR PTPRA PTPRC RPSA S1PR4 SELL SELP SIRPG SMAD3 SORL1 SPN TFRC TGFBR1 TGFBR2 TIGIT TNFRSF10A TNFRSF10B TNFRSF13B TNFRSF14 TNFRSF1A TNFRSF1B TNFRSF25 TNFRSF4 TNFRSF8 TNFRSF9 TRADD TRAF2
Column: Table_2.XLSX-Myeloid-Treg-Unnamed_1
Caption: full ranking lists of TNBC analysis using LR hunting and SingleCellSignalR were listed in **Supplementary Tables 2**  Click here for additional data file

Genes (402): A2M ACTR2 ADA ADAM10 ADAM12 ADAM15 ADAM17 ADAM23 ADAM28 ADAM9 ADM ADM2 AFDN AGRN AMH ANGPTL4 ANOS1 ANXA1 APOA1 APOC1 APOC2 APOD APOE APP AREG ARF1 ARPC5 ASIP AZGP1 B2M BGN BMP2 BMP7 BMP8B BSG BST1 BST2 BTLA C1QA C1QB C3 C4BPA C5 CALCB CALM1 CALM2 CALM3 CALR CAMP CCL1 CCL13 CCL17 CCL18 CCL19 CCL2 CCL20 CCL21 CCL22 CCL23 CCL24 CCL28 CCL3 CCL4 CCL5 CCL7 CCL8 CCN1 CCN2 CD14 CD200 CD22 CD24 CD274 CD34 CD36 CD40LG CD47 CD48 CD52 CD55 CD58 CD59 CD6 CD70 CD80 CD86 CDH1 CFH CGN CHAD CKLF CLCF1 COL11A1 COL14A1 COL16A1 COL18A1 COL1A1 COL1A2 COL3A1 COL4A1 COL4A2 COL4A5 COL5A2 COL6A1 COL6A2 COL6A3 COL7A1 COL8A1 COL9A1 COL9A2 COL9A3 COMP CP CSF1 CTF1 CTHRC1 CX3CL1 CXCL1 CXCL10 CXCL11 CXCL12 CXCL13 CXCL16 CXCL2 CXCL3 CXCL8 CXCL9 DCN DEFB1 DLK1 DLK2 DLL1 DLL3 DSC2 DUSP18 EBI3 EDN1 EFEMP1 EFEMP2 EFNA1 EFNA3 EFNA4 EFNA5 EFNB1 EFNB2 EGF EGFL8 EREG F10 F13A1 F8 FABP5 FADD FARP2 FASLG FBLN1 FBN1 FGF1 FGF10 FGF11 FGF13 FGF17 FGF18 FGF2 FGF7 FN1 FST FYN GAS6 GDF11 GNAI2 GNAS GPC3 GPI GSTP1 GZMB HBEGF HGF HLA-A HLA-B HLA-C HLA-E HLA-F HLA-G HMGB1 HP HRAS HSP90AA1 HSP90B1 HSPA1A HSPA8 HSPG2 ICAM1 ICAM2 ICAM3 ICAM4 ICAM5 ICOSLG IFNB1 IFNG IFNL1 IGF1 IGF2 IGFBP4 IL10 IL12B IL15 IL16 IL17B IL18 IL1A IL1B IL1RN IL21 IL23A IL27 IL33 IL34 IL6 IL7 INHA INHBA INHBB INHBC IRAK4 ITGB2 JAG1 JAG2 JAM3 KITLG KLRB1 L1CAM LAMA1 LAMA2 LAMA3 LAMA4 LAMA5 LAMB1 LAMB2 LAMB3 LAMC1 LAMC2 LAMC3 LEP LGALS1 LGALS3BP LGALS8 LGALS9 LIF LILRB4 LIPH LPL LRPAP1 LTA LTB LTBP3 LTF LUM LY6G5C LY86 LYPD3 LYZ MADCAM1 MDK MELTF MFAP2 MFAP5 MFGE8 MFNG MICA MICB MMP12 MMP2 MMP7 MMP9 MRC1 MST1 MTMR4 NAMPT NCAM1 NID1 NPNT NRG1 NTF3 NUCB2 ORM1 OSM PDAP1 PDCD1LG2 PDGFA PDGFB PDGFC PDGFD PECAM1 PENK PGF PI3 PIGF PIP PKM PLAT PLAU PODXL PODXL2 POMC PROC PROS1 PRSS23 PSAP PSEN1 PTDSS1 PTGS2 PTHLH PTMA PTN PVR QRFP RARRES2 RGMA RGMB RLN2 RPS19 RPS27A RSPO1 RSPO3 RTN4 S100A1 S100A8 S100A9 SAA1 SCGB3A1 SCT SELPLG SEMA3A SEMA3C SEMA3D SEMA3E SEMA4A SEMA4C SEMA4D SEMA4G SEMA5A SEMA6D SEMA7A SERPINA1 SERPINE1 SERPINE2 SERPING1 SFRP1 SFTPD SHBG SLIT1 SLPI SPINT1 SPON2 SPP1 SPTAN1 SYK TF TFPI TGFA TGFB1 TGFB2 TGFB3 TGM2 TGS1 THBS1 THBS2 TIMP1 TIMP2 TIMP3 TLN1 TNC TNF TNFSF10 TNFSF12 TNFSF13 TNFSF13B TNFSF14 TNFSF15 TNFSF18 TNFSF4 TNFSF8 TNFSF9 TP53 UBA52 UBB UBC UCN2 ULBP2 VCAM1 VCAN VCL VEGFA VEGFB VIM VTN WNT1 WNT5A WNT7A YARS1 ZG16B
Column: Table_2.XLSX-Myeloid-Treg-Unnamed_6
Caption: full ranking lists of TNBC analysis using LR hunting and SingleCellSignalR were listed in **Supplementary Tables 2**  Click here for additional data file

Genes (317): ACKR1 ACVR1 ACVR1B ACVR2A ACVR2B ACVRL1 ADAM17 ADCY7 ADGRE2 ADGRE5 ADGRG1 ADGRL4 ADORA1 ADRB2 AGR2 AGTR1 ALCAM AMFR APLP2 AQP1 ATP1A3 ATRN AXL BAMBI BCAM BMPR1A BMPR2 C3AR1 C5AR1 CACNA1C CALCRL CANX CAV1 CCR1 CCR10 CCR2 CCR3 CCR4 CCR5 CCR6 CCR7 CCR8 CCRL2 CD151 CD177 CD180 CD19 CD1A CD1B CD2 CD200R1 CD226 CD244 CD247 CD27 CD28 CD36 CD38 CD3D CD3G CD4 CD40 CD44 CD46 CD47 CD48 CD63 CD69 CD72 CD74 CD79A CD80 CD81 CD82 CD9 CD93 CD96 CHRM3 CLDN4 CLEC2D CRHR1 CSF1R CTLA4 CX3CR1 CXCR1 CXCR3 CXCR4 CXCR5 CXCR6 DPP4 DSG1 DSG2 EDNRB EGFR ENG EPHA1 EPHA2 EPHA4 EPHB6 EPOR ERAP1 ERBB3 ERG28 ESAM EZR F11R F2R F3 FAS FCGR2A FGFR1 FGFRL1 FLT1 FLT4 FPR1 FZD6 GPC2 GPR75 GPR84 HAVCR2 HLA-F ICOS IFITM1 IFNAR1 IFNAR2 IFNGR1 IFNGR2 IFNLR1 IGF1R IGF2R IL10RA IL10RB IL12RB1 IL12RB2 IL15RA IL17RB IL17RC IL18BP IL18R1 IL18RAP IL1R1 IL1R2 IL1RAP IL1RAPL1 IL21R IL23R IL27RA IL2RA IL2RB IL2RG IL33R IL36R IL6R IL6ST IL7R INSR ITGA1 ITGA3 ITGA4 ITGA5 ITGA6 ITGAD ITGAE ITGAL ITGAM ITGAV ITGAX ITGB1 ITGB2 ITGB5 ITGB7 ITGB8 JMJD6 KCNA3 KCNN4 KCNQ1 KEL KIR2DL4 KIR3DL2 KLRC1 KLRD1 KLRG1 KLRK1 LAIR1 LDLR LEPR LILRA4 LILRB1 LPAR2 LRP1 LRP11 LRP4 LRP6 LRP8 LTBR LY96 MARCO MC1R MCAM MET MGRN1 MRC2 MSN MST1R MYLK NCR3 NCSTN NECTIN2 NEO1 NGFR NOTCH1 NOTCH2 NOTCH4 NPTN NRP1 NRP2 NTRK1 OGFR P2RX7 P2RY14 PDCD1 PDCD2 PDE1B PDGFRB PECAM1 PGAP6 PGRMC1 PLAUR PLD2 PLPP6 PLXNA1 PLXNA3 PLXNB1 PLXNB2 PLXNB3 PLXNC1 PLXND1 PRLR PROCR PTGDR PTGIR PTH2R PTPRA PTPRC PTPRF PTPRM PTPRS RAMP2 RAMP3 RHBDL2 RIPK1 ROR1 RPSA RTN4R RXRA RYK S1PR1 S1PR4 S1PR5 SCARB1 SCARF1 SDC1 SDC2 SDC4 SELE SELL SELP SIGLEC10 SIRPG SLC37A1 SLC40A1 SMAD3 SORL1 SORT1 SPN ST14 TFR2 TFRC TGFBR1 TGFBR2 TGFBR3 THBD THY1 TIE1 TIGIT TLR1 TLR4 TLR6 TMEM222 TMPRSS6 TNFRSF10A TNFRSF10B TNFRSF10D TNFRSF12A TNFRSF13B TNFRSF13C TNFRSF14 TNFRSF18 TNFRSF1A TNFRSF1B TNFRSF21 TNFRSF25 TNFRSF4 TNFRSF8 TNFRSF9 TRADD TRAF2 TRAF3 TREM2 TSHR TYROBP UNC5B VANGL1 VIPR1 VLDLR VTCN1 ZNRF3
Column: Table_2.XLSX-Myeloid-Treg-Unnamed_7
Caption: full ranking lists of TNBC analysis using LR hunting and SingleCellSignalR were listed in **Supplementary Tables 2**  Click here for additional data file

Genes (245): ACTR2 ADA ADAM10 ADAM12 ADAM15 ADAM17 ADAM28 ADAM9 ADCYAP1 ADM AFDN AGRN ANGPT1 ANXA1 APOC2 APOE APP AREG ARPC5 ASIP AZGP1 B2M BGN BMP2 BMP4 C3 CALM1 CALM2 CALM3 CALR CAMP CCL11 CCL13 CCL18 CCL19 CCL2 CCL20 CCL22 CCL23 CCL3 CCL4 CCL5 CCL7 CCL8 CCN1 CCN2 CD14 CD22 CD274 CD47 CD48 CD55 CD58 CD59 CD6 CD70 CD80 CD86 CDH1 CFH CGA CKLF CLCF1 CLEC3A COL11A1 COL18A1 COL1A1 COL1A2 COL3A1 COL5A1 COL5A2 COL6A1 COL6A2 COL6A3 COL9A2 CP CXCL10 CXCL11 CXCL12 CXCL13 CXCL16 CXCL9 DCN DEFB1 DLK1 DLL1 DUSP18 EBI3 EFNA1 EFNA3 EFNB1 EREG F13A1 FABP5 FADD FARP2 FASLG FBN1 FGF11 FN1 FST FYN GAS6 GDF11 GNAI2 GNAS GPI GSTP1 GZMB HBEGF HDC HGF HLA-A HLA-B HLA-C HLA-E HLA-F HLA-G HRAS HSP90AA1 HSP90B1 HSPA8 ICAM1 ICAM2 ICAM3 ICAM4 ICAM5 ICOSLG IFNG IGF1 IL10 IL13 IL15 IL16 IL18 IL1A IL1B IL1RN IL23A IL27 IL6 IL7 INHBA INSL3 ITGB2 JAG1 KLRB1 LAMA2 LAMA5 LAMB2 LAMB3 LAMC1 LGALS1 LGALS3BP LGALS9 LIF LILRB4 LIPH LPL LRPAP1 LTB LTF LUM LY6G5C LYZ MAPK1 MDK MELTF MFAP2 MFGE8 MFNG MMP1 MMP12 MMP7 MMP9 MRC1 NAMPT OMG OSM PDCD1LG2 PDGFB PECAM1 PIP PKM PLAT PLAU PLTP PODXL PODXL2 POMC PROC PROS1 PRSS23 PSEN1 PTDSS1 PVR RARRES2 RGMB RPS27A SAA1 SELPLG SEMA4A SEMA4B SEMA4C SEMA4D SEMA4G SEMA7A SERPINE1 SLPI SPINT1 SPON2 SPP1 SPTAN1 TCTN1 TFPI TGFA TGFB1 TGFB2 TGM2 TGS1 THBS1 THBS2 TIMP1 TIMP2 TNC TNF TNFSF10 TNFSF12 TNFSF13 TNFSF13B TNFSF14 TNFSF15 TNFSF8 TNFSF9 UBA52 UBB UBC VCAM1 VCAN VEGFA VEGFB VIM WNT5A ZG16B ZP3
Column: Table_2.XLSX-Myeloid-Treg-Unnamed_12
Caption: full ranking lists of TNBC analysis using LR hunting and SingleCellSignalR were listed in **Supplementary Tables 2**  Click here for additional data file

Genes (183): ABCA1 ACVR1 ACVR2A ADCY7 ADGRE5 ADGRG1 ALCAM AMFR APLP2 ASGR1 BAMBI BMPR1A BMPR2 C3AR1 CANX CCR1 CCR2 CCR4 CCR5 CCR6 CCR7 CCR8 CCRL2 CD151 CD2 CD226 CD247 CD27 CD28 CD38 CD3D CD3G CD4 CD40 CD44 CD46 CD47 CD48 CD63 CD69 CD74 CD79A CD80 CD81 CD82 CD9 CD96 CLEC2B CLEC2D CRHR1 CTLA4 CXCR3 CXCR4 CXCR5 CXCR6 DCBLD2 DPP4 EGFR EPHB6 ERBB4 ERG28 EZR F2R FAS FGFR2 FGFR4 FPR1 GPC1 GPC2 HAVCR2 HLA-F HRH2 ICOS IFITM1 IFNGR1 IGF2R IL10RA IL10RB IL12RB1 IL12RB2 IL15RA IL17RC IL18R1 IL1R1 IL1R2 IL23R IL27RA IL2RA IL2RB IL2RG IL4R IL6R IL6ST IL7R INSR ITGA2 ITGA3 ITGA4 ITGA6 ITGAE ITGAL ITGAM ITGAV ITGAX ITGB1 ITGB2 ITGB7 ITGB8 JMJD6 KCNA3 KCNN4 KIR3DL2 KLRD1 LAIR1 LDLR LILRB1 LPAR2 LRP8 LY96 MGRN1 MSN MYLK NCSTN NECTIN2 NOTCH1 NOTCH2 NPTN NT5E NTRK1 P2RX7 PDCD1 PDCD2 PDE1B PGAP6 PGRMC1 PLAUR PLXNA1 PLXNA3 PLXNB1 PLXNB2 PRLR PTGIR PTPRA PTPRC PTPRF RIPK1 RPSA RXRA RYK S1PR1 S1PR4 SDC4 SELL SIRPA SIRPG SLC40A1 SORL1 SPN ST14 TFRC TGFBR1 TGFBR2 TGFBR3 THY1 TIGIT TMEM222 TMEM67 TMPRSS6 TNFRSF10A TNFRSF10B TNFRSF12A TNFRSF13B TNFRSF14 TNFRSF1A TNFRSF1B TNFRSF25 TNFRSF8 TNFRSF9 TRADD TRAF2 TSHR TYRO3 VANGL1
Column: Table_2.XLSX-Myeloid-Treg-Unnamed_13
Caption: full ranking lists of TNBC analysis using LR hunting and SingleCellSignalR were listed in **Supplementary Tables 2**  Click here for additional data file

Paper: PMC8420858 (part 8 of 13)
